Paper: PMC12085197
Gene lists read by software from the paper's tables and supplementary files (Rummagene). Names were converted to human gene symbols, whatever the organism studied; row order is not kept.

Column: table_s1_bbaf216.docx-0-Ferroptosis_and_iron_metabolism_related_genes
Genes (18): CISD2, FLVCR2, SLC40A1, TF, ISCA1, NFS1, SLC46A2, FTH1, ISCA2, SLC48A1, TFRC, CISD1, SLC11A2, PROM2, FTL, ISCU, HMOX1, LTF

Column: table_s1_bbaf216.docx-0-Ferroptosis_and_iron_metabolism_related_genes_1
Genes (18): SLC7A11, ALOX12, NCOA4, IREB2, ALOX12B, ALOX5, ACO1, NOX3, NOX1, ALOX15, ALOX15B, NOX5, ACSL4, LPCAT3, POR, NOX4, FBXL5, ALOXE3

Column: table_s1_bbaf216.docx-0-Ferroptosis_and_iron_metabolism_related_genes_2
Genes (18): GSS, CARS1, GPX4, BECN1, ATG5, SLC3A2, AIFM2, BAP1, ACACA, ATG7, NFE2L2, GCLC, PRKAA1, GCH1, GCLM, TP53, ATG3, ACACB

Column: table_s1_bbaf216.docx-0-Ferroptosis_and_iron_metabolism_related_genes_3
Genes (18): CTSB, DPP4, SQSTM1, HIF1A, FDXR, ATG13, CDKN1A, CHAC1, MT1G, AKR1C4, AKR1C3, SAT1, AKR1C2, AKR1C1, BMAL1, KEAP1, TXNRD1, MDM2

Column: table_s1_bbaf216.docx-0-Ferroptosis_and_iron_metabolism_related_genes_4
Genes (18): HIF3A, EGLN2, EPAS1, PPARG, CD44, ZEB1, WWTR1, EMP1, YAP1, NQO1, EGLN3, ANGPTL4, MTDH, GSTP1, ARNT, TWIST1, CDH1, EGLN1

Column: table_s1_bbaf216.docx-0-Ferroptosis_and_iron_metabolism_related_genes_5
Genes (18): PDGFRB, SMAD3, BRAF, SMAD2, HMGCR, STAT1, IFNGR1, RAF1, IFNGR2, RET, TGFB1, KIT, JAK2, FLT3, JAK1, TGFBR1, FLT4, TGFBR2

Column: table_s1_bbaf216.docx-0-Ferroptosis_and_iron_metabolism_related_genes_6
Genes (14): FLVCR1, GLS2, G6PD, LOX, PEBP1, GSTZ1, ABCB6, STMN1, QSOX1, PTGS2, ACSL3, CARS1, SMAD4, HMGB1

Column: table_s2-s11_bbaf216.xlsx-Table_S2-Gene
Genes (22): PRKAA1, LTF, ACO1, GSTP1, TXNRD1, DPP4, GPX4, STMN1, GLS2, HMOX1, ACSL3, G6PD, TFRC, SQSTM1, GSTZ1, AKR1C4, FTH1, ACSL4, PEBP1, AKR1C3, FTL, ACACB

Column: table_s2-s11_bbaf216.xlsx-Table_S3-Gene_symbol
Genes (991): ALDH1L1, ENO3, TUBB8, SLC27A5, PCK2, HMGB3, PXMP2, ACOX3, PEX7, POLD1, PEX1, TK2, NIPSNAP1, GSTA1, UQCRC1, CMBL, FMC1, ABLIM3, SLC22A9, PEX2, CISD3, ACBD4, FMO5, ETNPPL, APOL2, GLT8D1, SAA1, SRD5A1, MARCKSL1, GLOD5, GPX2, PRDX3, TXNRD2, SFXN5, HK2, CRYZ, MAGED2, SUPT16H, QSOX1, PCCB, ACADSB, AGMAT, GALK1, GLUD1, HTATIP2, SCAMP3, AK2, MCM4, CYP2A6, TTC36, COQ3, ACYP2, ANP32E, CYP2E1, RAB34, RAB3A, GSTM1, REEP6, DCXR, ANGPTL3, C19orf12, NAXD, RDH16, MAOB, AKR7A3, VRK1, UCK2, MCCC1, RRM2, SAE1, MYLK, MTHFD1L, NNT, CAB39L, SLC6A1, SRC, HGD, SLC16A2, PYURF, APOO, MPO, ACAT1, SLC10A1, ATP5PO, SOAT1, AUH, ECHDC1, SDR39U1, VWF, CYP3A4, RAPGEF4, CA5A, CCDC90B, PEBP1, OXNAD1, MTHFS, COMT, IGF2BP3, CBX3, MELTF, ECHS1, ALKBH7, IFIT3, HIBADH, CA1, SLC38A3, SMC4, IFIT1, MCM6, NDRG1, SORD, ATP5IF1, CYP2C9, FBXL8, ACSM1, SFXN1, SHMT1, PLPP6, FAS, IL1RAP, SUCLG1, SERPINA11, CDK2, G6PD, ABCB4, CARMIL1, CAVIN2, GLDC, SLC25A10, LTF, AADAC, DLD, NLRX1, PAH, DNAJC9, CES3, PRKAG2, BAAT, PGRMC2, STK26, CYB5A, SLC1A1, DIO1, PAG1, MCM7, GSTM4, HMGN5, PKLR, SULT1A1, SLC1A4, RMND1, LGALS3BP, CHD1L, HSD11B1, CBX5, RBP4, TAT, CYP4F12, ISOC2, ACOT1, ASMTL, ITGA2, MKI67, PLAAT3, UGT2B15, TMEM53, PGRMC1, ACAD8, ABCC11, DCAF11, OGDH, IGF2BP1, GPT, SURF1, RBP5, COQ9, BTD, LGALS3, ABTB2, SMN2, ASL, KNTC1, ATP5ME, FH, SCRN1, SDSL, ETFA, DOP1B, FMO4, APEH, GSTK1, AKR1C4, RCOR3, DNMT1, COX19, ABCC1, ACOT12, BCL2L13, PCCA, FTH1, RNF185, RGN, TPPP, PNMA2, HMGCL, AK4, ETFRF1, AADAT, PLIN5, ALDH9A1, GPD1, NPM3, DMGDH, MTTP, LETMD1, TBC1D17, NUBPL, PLOD2, ETHE1, VNN2, TMEM192, SH3BGRL2, COX18, DHRS11, LACTB, GCKR, CMC2, PPA2, SLC25A4, FLNC, DDX60, AASS, IL4I1, PHYKPL, XYLB, SPATA20, EI24, XPO5, BKGD, SLC39A5, LAP3, GCK, STAB2, CD81, DHRS2, GDA, DCAKD, REPS2, NNMT, CAPN5, MRTO4, MOCOS, MSRB2, APOD, BPHL, ECHDC3, DHRS1, COPZ2, TLR3, CFHR3, PHYH, ADK, THNSL1, COASY, CDNF, TAPBPL, DBN1, APOOL, CYP2C19, SLC27A2, SMCHD1, HEPACAM, PIPOX, GFER, SAT2, ATP1B3, ITGAM, TUBA1C, CAPG, FABP5, TRIM24, HDHD3, ATP5MG, ASNS, SMARCA1, LDHD, ABCG5, CTH, BDH2, RFC2, SULT1B1, RIDA, ARSA, NADK2, MCM3, FKBP10, SEPTIN4, SLC25A3, HAGH, SMARCA4, ATP5F1A, MAPRE1, TM7SF2, PRMT3, SLC26A1, ALDH3A1, SCO1, GCDH, PECR, TFR2, HSD3B7, COQ10B, AMACR, TES, ADCK5, ADHFE1, ADH5, MFGE8, UGT1A3, HACL1, TDO2, HSD17B4, GDAP1, SLC22A1, GPC3, SORBS2, COX7A2, ARID3A, S100A11, MLYCD, OGDHL, ETFB, ACAA2, COLEC10, HADHB, FECH, PIGR, PTGR1, ANXA9, SLC6A12, ALDH8A1, UGT1A6, IGFBP3, CYP27A1, TIMP1, PEX6, NQO2, CHCHD4, ACSL1, OXSM, ESRP2, ABAT, ALDH7A1, THBS1, GLYCTK, SLC13A5, GMPR2, PCNA, AGL, ALDH6A1, BAZ1A, MT2A, DNAJB9, OXLD1, CBR4, ATP5PF, ABCC2, ISOC1, AACS, ENPEP, TIMM8A, NAT2, GPX7, ANXA6, TMEM135, SEPSECS, ALDOA, SFN, CYP4F3, GRHPR, DMAC2L, TRIM28, NHERF2, ACSM3, VCAN, COX17, STMN1, IKBIP, LYRM1, FUS, ACADM, EHHADH, PCBD2, ITGA7, COBLL1, IDNK, MMAA, DNAJC25, P4HB, ACSM5, DGAT2, ABCC6, CPT2, PRKAR1B, GLYATL1, ATP5F1C, MARCKS, MTARC2, IVD, RFC5, MBL2, FIS1, GPX1, GSTA2, UBA2, ADH1C, HTRA1, ACSL6, COL18A1, DBT, RCC2, GMPS, MCM2, DCUN1D5, NDUFV3, SYNPO, HSD17B6, PYCR2, TMOD1, TTPA, MMUT, MNDA, CLGN, G6PC1, FBP1, HINT2, PON3, COQ7, BCO2, TMT1A, SDHA, PXMP4, ARHGEF2, OTC, ORC5, P4HA2, MTA3, SPRYD4, BCKDHA, ABHD2, RRM1, S100A12, CHCHD6, HPD, HOGA1, ACSS3, INHBE, MIA2, DHRS4, PYGL, DAO, BHMT, PTGR3, ALOX5AP, ECI2, ATP5F1E, ACSS1, SLC25A22, FAHD2A, MPC2, PYCR1, PLVAP, GBE1, SARDH, IRF2BP2, PKM, ACOT4, HAO1, KIF2A, SCP2, DEFA3, MACROD1, GYG2, RETSAT, UQCRB, HDDC3, TXNRD3, AGXT, HADH, AIFM1, CACYBP, RAB3D, SUCLG2, BAD, HMGB2, BBOX1, ACSL3, S100A9, STBD1, PC, TMEM143, SRCIN1, BNIP3, HAT1, OASL, AKR7A2, UGT1A1, JMJD6, HSDL2, ABHD14B, SLC25A15, RILP, SLC25A18, PYROXD2, SPTBN2, ACSM2A, LONP2, SOD2, STARD5, RTP3, FCN2, NPC1, ABCC3, KHK, SAR1B, TST, ACSF2, TKFC, SLC9B2, CHDH, DPYS, SULT1A4, CYP3A5, HSD17B10, CYP2C8, NUDT8, CPPED1, SLC37A4, NUDT6, SIAE, ADH1A, SIRT3, SSRP1, ATP5PB, TMEM82, MYO7A, SHMT2, ACAD10, NIT2, PRXL2A, IDH2, COQ6, CHN2, ADH6, FUOM, MSRA, CLEC4G, PDK4, COQ5, ABCA8, MDH2, SDS, PTMS, ISCA1, BCAT1, TMEM65, ACSL5, ACADVL, PTMA, GLS2, GPATCH4, NMRAL1, UGT2B10, PDF, POLE4, SEC14L2, OMA1, ALDOB, PEX11G, SLC38A4, ACOX2, HADHA, ABCB7, IQGAP2, HKDC1, SIRT5, MECR, ACOX1, KYAT1, CYP4F2, VWA8, SOWAHB, P2RX4, HOMER2, SELENBP1, IFIT2, CLYBL, PDLIM2, UGP2, ASS1, CYP7A1, AOX1, ALDH5A1, ABCB11, RFC1, HPR, AGMO, GCSH, UQCRC2, GLYAT, MCEE, GIPC2, GSTO1, PCYT2, TGM2, SLC25A11, ADH1B, CES2, CPNE1, PFKFB1, ATPAF2, ELANE, CYP4V2, PLIN4, CRYM, COQ8A, RMDN2, SERPINE2, HP, AMT, TACO1, MAGED1, PARP1, UGT1A4, ZBTB20, H1-5, SULT1A2, HMGCS2, APOC3, UQCRFS1, LIMS2, CRYL1, PPIF, EPHX1, D2HGDH, FTL, POR, DHTKD1, MSI2, SLC25A20, PGAM2, CYP2B6, ECI1, NASP, ETNK2, DECR1, ACO1, CYP4F11, NHLRC1, DHODH, ACAA1, SLC22A7, MMP14, PFKP, UGT1A9, OAS1, MTCH2, MPDZ, SLC25A16, SFXN2, FHIT, SDC1, GCAT, RPS4Y1, MORF4L1, AKR1C1, RBMS1, ALDH1B1, STEAP4, ACMSD, ENTPD5, FEN1, AIG1, MASP2, ADH4, BOK, NUDT7, NUDCD1, MMAB, SCLY, GPD1L, HAAO, RAP1GAP, CALML4, ANO1, HSPA2, ESD, DGLUCY, PCSK9, PSPH, NDUFAB1, NCAPG, SORL1, SLCO1B1, CTSC, MOCS1, RFC4, ABCG8, SUOX, HBA1, PGM1, NIPSNAP3A, GATD3, SLC66A2, NMRK1, ZCCHC3, SPR, HSD17B13, UGT2B7, RBKS, ABHD11, PEX11A, PHB2, CYP4A11, DDX39A, CBR1, NDRG2, FAM169A, FMO3, CAT, DECR2, SDHC, LONP1, PCTP, TMT1B, NAMPT, CRAT, APOA5, PLTP, FAM162A, PLBD1, CBX1, CNDP2, GOT2, PNPLA7, CYP2D6, LYRM9, ATG9A, SUGCT, REEP5, QDPR, SLC39A14, STARD10, ECHDC2, DLST, CYP7B1, GSTZ1, ORC3, XPNPEP3, GBP7, ATP5MF, SLC2A2, IGSF8, KGD4, SPIN1, BCKDHB, LPCAT1, FABP4, GBA3, GNMT, FAM185A, MSI1, GYS2, TOP2A, PHKG2, CHCHD3, POLR1E, AKR1D1, ETFDH, EPM2A, STS, PRODH2, LMOD1, AK3, SLCO2B1, MGST2, CDHR5, CIDEB, AZU1, MTHFD1, COBL, FBXO2, PRTN3, NAGS, TP53I3, CYP2J2, MRPL52, ACADS, SLC67A1, UPB1, LRRC1, CFL2, CA14, BOLA2, L2HGDH, ABCB8, FAH, PGM5, TTPAL, AGXT2, ADI1, BHMT2, F9, ACSM2B, MPC1, SULT2A1, AMFR, SLC25A42, ALDH2, ALAD, PDE2A, LIME1, AFMID, PLCB1, ASPDH, MCM5, NCALD, GATM, EPS8L3, FXN, HIBCH, FADS2, MGST1, UROC1, GNG7, ACADL, DDX21, FTCD, DDT, SCRN2, SOD1, PRODH, PLGRKT, MMP9, MAT1A, MISP3, TRIM22, CAMP, FBXO44, MCUR1, PEX12, SLC1A5, PALM3, SCCPDH, AKR1C2, SF3B4, IYD, ADAMTSL4, BLVRB, MME, CYP8B1, MSH2, CLIC1, CGNL1, SERPINH1, PNPO, ALDH3A2, ACY3, ATAD2, DYNLL2, APOC4, LHPP, PBLD, HDAC6, SMC2, APOB, MAOA, PCBD1, KIF4A, SDHB, JPT1, SERPINC1, OPLAH, ACOT13, NAP1L1, DDC, SLC23A1, ATP11C, STK39, APOL3, SLC2A3, ATP5PD, FGGY, GLUL, TIMM13, TSTD1, ACSF3, MSH6, ACAD11, FAHD1, NAPRT, ATP5F1B, PPL, BTN3A3, GJB1, POLE3, PALMD, PON1, BCKDK, APOC2, ABCA6, DDAH1, MVK, MYO1B, ESPN, HSD17B8, F11, GSTT2B, FYCO1, AQP9, DNAI3, FDX1, GPT2, KMO, ABHD6, APBA1, KPNA2, BLMH, PCDH1, MAD2L1, BAZ2A, ARG1, ALDH1A1, EPHX2, PHYHD1, SENP8, LBR, RTN4IP1, FDXR, AKR1A1, SEC16B, POSTN, ENO2, AFG1L, GCLC, CES1, TTC38, SLC46A3, CPS1, UGT2B4, SPG7, CA2, KRT8, ALDH4A1, MTFMT, NMNAT3, S100A8, MICOS13, RDH5, GAMT, CLIC6, AMDHD1, STEAP3, KRT18, XDH, COXFA4, HEBP1, SLC25A13, ACY1, MCCC2, PCK1, COQ4, NT5DC2, RFC3, FAAH, MDC1, IGF2BP2, VIL1, TFRC, RPRD1A, HAO2, LIG1, BDH1, THNSL2, CYP1A2, PRKAB2, ACSL4, DHRS7B, POGZ, PAFAH2, PAFAH1B3
